Gene lists read by software from the paper's tables and supplementary files (Rummagene). Names were converted to human gene symbols, whatever the organism studied; row order is not kept.

Genes (71): ACTB, ACTG1, ADAM19, ALDOA, BST2, CALR, CEBPB, CHCHD2, CHMP5, CREM, CYTIP, DNAJA1, DYNLT1, EIF2AK2, ENO1, EPSTI1, FURIN, GBP1, GLUL, GZMB, HSP90AA1, HSP90AB1, HSPA5, HSPA8, HSPD1, IFI35, IFI6, IFNG, IL2RA, IL2RB, IRF1, IRF7, ISG15, LAP3, LDHA, LY6E, MT2A, MTHFD2, MX1, NAPA, NARF, NDUFS5, OAS1, OAS2, PARP14, PARP9, PGK1, PPA1, PRELID1, PSMB3, PSMB9, PSME2, PTGDS, RBM8A, RUNX3, SATB1, SOCS1, SOD2, SPATS2L, SRSF7, SUB1, SURF4, TAP1, TPI1, TPM4, TXN, TYMP, UBE2L6, UBE2S, WARS1, XAF1
Column: DataSheet_1.docx-0-Common_core_top_DEGs_in_Th17_cells
Caption: Representative flow cytometry plots showing the expression of IL-17 and IFNγ are provided in **Supplementary Figure 1**  Click here for additional data file

Paper: PMC9035748
